Paper: PMC11336019
Source: Rummagene, which extracts columns of genes from supplementary tables. Genes are given as human symbols even where the study used another organism, and not in the table's order.

Column: 12672_2024_1238_MOESM3_ESM.docx-0-Table_S2_203_common_BM_genes
Genes (203): LAMB2, LAMA1, COL15A1, PTN, DDR2, ADAMTS19, ITGB1, EFEMP2, PHF13, AMELX, ITGA8, COL8A1, DCN, TINAG, ROBO4, NTN1, ITGA2, SLIT1, ITGA9, HSPG2, MMRN2, LOXL4, ROBO1, ITGA2B, ITGAM, COL4A2, GPC6, ISLR, EFEMP1, HAPLN1, TGFB2, UNC5B, LUM, ITGA7, COL8A2, LAMA5, ITGB5, FGF9, SERPINF1, ITGA3, SMOC1, ADAM10, COL4A3, COL4A5, SMC3, LOXL1, COL9A2, FRAS1, SPARCL1, FREM2, OGN, TNC, PODN, EGFL6, ECM1, ADAMTS3, COL4A1, MATN4, GPC1, ADAMTS16, LAMA4, VWA1, MPZL2, PXDNL, COL18A1, ITGB2, USH2A, ROBO2, DAG1, LAMC1, ADAMTS14, GPC2, DCC, THBS4, ADAMTS1, MMP26, FREM1, SPARC, NELL2, COL5A1, SPON1, THBS1, COL9A1, ADAMTS15, UNC5C, SLIT3, COL9A3, GPC5, GPC4, SDC4, ITGAX, COLQ, PXDN, AGRN, CST3, MMP7, TIMP2, GPC3, CTSB, CTSA, NELL1, MATN1, UNC5A, ACHE, ITGA10, RECK, FN1, SPOCK3, FBN2, FBLN1, CCDC80, TINAGL1, BCAN, COL12A1, ADAM17, MMP17, SLIT2, HAPLN2, NID2, MMP21, NTN4, VCAN, SPOCK1, TIMP1, LAMB4, COL6A2, LAMB3, COL14A1, ACAN, POSTN, ROBO3, LAMC2, ADAMTS13, ITGA5, ITGA4, OPTC, COL7A1, ADAMTS20, ITGA6, FBLN5, ADAM9, COL2A1, NID1, FMOD, ADAMTS7, TLL1, ANG, NPNT, COL17A1, TIMP3, COL6A3, CD44, THBS2, ITGA1, COL13A1, COL4A4, LAD1, LAMA2, ADAMTS17, MMP2, LAMC3, SMOC2, COL6A1, CD151, ADAMTS5, ITGB8, LOXL2, CTSD, MUSK, MMP14, COL4A6, PTPRF, SDC1, ADAMTS6, EGFLAM, LAMB1, UNC5D, BGN, CSPG4, ADAMTS18, TGFBI, ITGB3, FREM3, MEGF9, ADAMTS9, HMCN1, FBLN2, ITGAV, ADAMTS10, ITGB7, ITGB4, PAPLN, ADAMTS4, SPOCK2, MEP1A, ADAMTS2, SEMA3B, MEP1B, ADAMTS8, MMP1, FBN1, FBN3, LAMA3
